Paper: PMC6090261
Gene lists read by software from the paper's tables and supplementary files (Rummagene). Names were converted to human gene symbols, whatever the organism studied; row order is not kept.

Column: etm-16-02-1111.nxml--Gene
Caption: are known to be involved in the osteogenic differentiation of ADSCs (Tables I and **II**)  Expressed mRNAs targeted by miRNAsPPARGC1ADPYSL3ADAMTS6CNR1EDN1FBN2LGR4NTNG1MMP16
Genes (9): ADAMTS6, CNR1, DPYSL3, EDN1, FBN2, LGR4, MMP16, NTNG1, PPARGC1A
